Paper: PMC8396964
Gene lists read by software from the paper's tables and supplementary files (Rummagene). Names were converted to human gene symbols, whatever the organism studied; row order is not kept.

Column: jcm-10-03556.nxml--Target
Caption: awaiting approval [4,5]. This review highlights ADCs developed for clinical use in acute leukemias. **Table 1**  Active clinical trials utilizing ADCs for acute leukemiaCD22II/IIIIIIIIVCD33Ib/IICD30CD123ROR1
Genes (6): ST6GALNAC4, IL3RA, ROR1, CD33, TNFRSF8, CD22
